Source: Rummagene, which extracts columns of genes from supplementary tables. Genes are given as human symbols even where the study used another organism, and not in the table's order.

Genes (175): GRPEL1, MRPS30, DNA2, BCS1L, AIFM1, CMC2, NDUFB7, SFXN1, TOMM40, PMPCA, MRPL23, GATB, TIMM23, DLAT, ECI1, C1QBP, MRPL19, TFAM, AK2, PPP2R1B, MRPL3, GLDC, NDUFA8, SLC25A32, METTL9, MRPS12, NDUFS5, WARS2, HK2, GMPS, TSFM, COX16, MRPS17, MRPL45, MRPL46, GLUD2, PPIF, GCSH, FEN1, SLC25A13, DUT, SLC25A17, CRY1, CYCS, MRPS28, IDH3B, SLC25A19, MRPS15, MTHFD2, TOMM20, PUS1, GLRX2, AK3, SLC25A4, MRPS23, FH, NDUFS6, HSPA9, AMD1, PHB1, CYC1, NLN, MRPS26, ME2, MRPS34, SHMT2, MRPL12, MIPEP, OAT, MRPS35, MRPS18B, MRPL47, SUCLG2, GRPEL2, AFG3L2, NDUFS7, PDHA1, SEPHS1, WDR3, VARS2, NUP214, ABCE1, TOP1MT, OXCT1, COQ3, MRPS25, PDF, BCKDHB, SOD2, UQCRC1, AKAP1, PRDX3, TOMM7, ATPAF1, TOMM22, ODC1, G2E3, ATP5MC1, MRPS27, GCAT, DHODH, MCCC2, TOMM70, ABCF2, PMS1, SDHB, MRPL42, ALDH1B1, MRPL1, UQCRB, ATP5MC3, MLLT10, MRPL39, TRAP1, VDAC3, MRPL36, TIMM10, MRPS2, FASN, TIMM8B, ALDH5A1, VDAC1, MRPL34, MGST1, MRPL37, LARS2, TUFM, HSPE1, FXN, HSPD1, ALDH18A1, MRPS22, TIMM17A, NUP155, YARS2, TIMM13, GLS, ENDOG, SSBP1, GNL2, SUPV3L1, MSH2, MYCBP, TIMM44, GLUL, CLPP, MRPL11, TIMM22, MRPL32, TRIT1, LIAS, SCO1, GOT2, MSH6, BDH1, MTHFD1L, ACAT1, NDUFS1, RNASEH1, LONP1, TSN, POLRMT, ABCB10, TIMM8A, MRPL50, MTHFD1, MRPL18, COQ8A, DUS4L, GFM1, NDUFAB1, MDH2, MTIF2, COX11, MRPL13
Column: elife-49309-supp6.xlsx-homolog-Human_GeneID_n_185
Caption: by Myc overexpression (Li et al., 2005), 185 have homologs in the Drosophila genome (**Supplementary file 6**)  List of conserved Myc targets in human and flies

Paper: PMC6809605
